Paper: PMC2928225
Source: Rummagene, which extracts columns of genes from supplementary tables. Genes are given as human symbols even where the study used another organism, and not in the table's order.

Column: v1.xml-Table_1-Gene_Symbol
Genes (65): AFAP1, AMIGO2, ATP8B1, BDNF, BEND7, BGN, CCL2, CDH2, CLDN1, COL15A1, CRIM1, DAB2, DACT1, DLC1, EFEMP1, ENO2, EPG5, EXT1, GATA6, HSPG2, IL6, INHBA, ITGA11, JAG1, JAM2, KRTAP1-5, MAP2K3, MEST, MN1, MSC, NEK7, NREP, NT5E, NTM, NTN4, PIEZO2, PTPRF, PXDC1, RAB3B, RBM24, RGS4, RIT1, SCRN1, SEL1L3, SERPINE1, SLC22A3, SLC8A1, SMURF2, SOCS2, SOCS5, SPAG4, SYNJ2, SYTL2, THBS1, THY1, TM4SF1, TM4SF20, TMEM47, TNFRSF11B, TPM1, TSPAN2, UCHL1, UGCG, USP53, VLDLR
